Source: Rummagene, which extracts columns of genes from supplementary tables. Genes are given as human symbols even where the study used another organism, and not in the table's order.

Genes (12): BAX, BCL2, BMI1, CASP3, CASP8, CLDN1, CLDN2, CTNNB1, LGR5, MUC2, TCF4, TJP1
Column: fmicb-15-1492035.nxml-Table_2-Gene_name

Paper: PMC11638242
